Paper: PMC4589096
Gene lists read by software from the paper's tables and supplementary files (Rummagene). Names were converted to human gene symbols, whatever the organism studied; row order is not kept.

Column: 12865_2015_Article_122.nxml--Immune_biomarker
Caption: First, the between-group (GWI versus HV) differences in serum cytokine concentrations were assessed (Table **2**)  Results of statistical tests comparing cytokine expression in the GWI and HV groupsConc. mean (sd)BDNFEotaxin-1Factor VIIICAM-1IL-1βIL-1RaIL-8IL-10IL-12p40IL-15IL-17IL-18IL-23MIP-1αMIP-1βMMP-3MMP-9MCP-1SCFVEGFLeptin
Genes (12): BDNF, CCL2, ICAM1, IL10, IL15, IL17A, IL18, IL6R, KITLG, MMP3, MMP9, VEGFA
